Paper: PMC9406351
Gene lists read by software from the paper's tables and supplementary files (Rummagene). Names were converted to human gene symbols, whatever the organism studied; row order is not kept.

Column: cimb-44-00254.nxml--IR_Dose
Caption: in the lethal and sublethal IR doses during the h2, d4, and d7 TPs (**Table 7**)  Commonly modulated genes in all time points after exposure to lethal and sublethal IR doses. Note the opposite response in gene regulation to sublethal and lethal dosesAADACELOVL4SEC14L4SLURP1TMPRSS4
Genes (25): CCL2, KLK6, CHRNG, NET1, FOS, KRT71, KRT27, LIN7A, ANKRD1, S100A9, MYLK4, KRT25, HSPB7, MSTN, FCGR1A, FBP1, FOSB, PPP1R3C, KLHL36, KRT6B, MYH3, CKMT2, MKNK1, CCL4, PRR9

Column: cimb-44-00254.nxml--Symbol
Genes (5): TMPRSS4, ELOVL4, AADAC, SLURP1, SEC14L4
